Paper: PMC5295669
Gene lists read by software from the paper's tables and supplementary files (Rummagene). Names were converted to human gene symbols, whatever the organism studied; row order is not kept.

Column: v1.xml-Table_1-Human_gene
Genes (11): POLQ REV1 POLN POLM DNTT POLK PRIMPOL POLI POLH POLL POLB
